Paper: PMC8779330
Source: Rummagene, which extracts columns of genes from supplementary tables. Genes are given as human symbols even where the study used another organism, and not in the table's order.

Column: pathogens-11-00052.nxml--Cytokine
Caption: from 6 to 15 days after disease onset revealed a characteristic pattern, presented in **Table 3**  Cytokine response in serum and CSF samples of patients with WNV infectionN Positive (%)IL-5IL-13IL-2IL-6IL-9IL-10IFN-γTNF-αIL-17AIL-17FIL-4IL-21IL-22
Genes (10): IL22, IL2, IL17F, IL4, IL5, IL13, IL6, IL9, IL17A, IL10
